Paper: PMC12432130
Source: Rummagene, which extracts columns of genes from supplementary tables. Genes are given as human symbols even where the study used another organism, and not in the table's order.

Column: 41418_2025_1492_MOESM2_ESM.xls-Table_S4-TTK_Interacting_Proteins_Identified_by_IP-MS
Genes (750): ABCA1, ACAD11, ACIN1, ACP1, ACSL3, ACTA2, ACTB, ACTC1, ACTG1, ACTN1, ACTR2, ACTR3, ADGRF1, AGBL3, AGK, AHSA1, AIFM1, AKAP17A, AKAP8, AKAP8L, ALDH18A1, ALKBH5, ALYREF, AMOT, ANXA2, AP2A1, AP2A2, AP2B1, AP2M1, AP2S1, API5, APMAP, APOBEC3B, APOBEC3F, ARF1, ARF4, ARPC1A, ARPC2, ARPC3, ARPC4, ASPH, ATAD3A, ATAD3B, ATP1B3, ATP2A2, ATP2B1, ATP5F1A, ATP5F1B, ATP5MF-PTCD1, ATP5MG, ATP5MK, ATP5PB, ATP5PD, ATP5PO, ATXN2, ATXN2L, BCAP31, BCAS2, BCLAF1, BMS1, BSG, BUB3, BUD31, C1orf35, C4B, CAAP1, CAD, CALM1, CANX, CAPN12, CAPRIN1, CAPZA1, CASC3, CASP14, CBLL1, CBX4, CCAR1, CCDC112, CCDC158, CCDC47, CCDC9, CCT2, CCT3, CCT7, CCT8, CDC5L, CDIPT, CDK11B, CFAP20, CFL1, CHCHD3, CHERP, CHTOP, CIRBP, CLK1, CLK2, CLK3, CLNS1A, CLPB, CLTB, CLTC, CNBP, CNGB3, CNP, COPA, COQ10A, CORO1C, COX4I1, COX5A, COX7A2, CPSF1, CPSF2, CPSF4, CPSF6, CSDE1, CSNK1E, CSRP2, CSTA, CSTF1, CSTF3, CTLA4, CTNNBL1, CTNND1, CWC15, CWC22, CXXC1, CYB5R3, DAD1, DAP3, DAZAP1, DBN1, DCAF7, DCD, DDOST, DDX1, DDX17, DDX18, DDX20, DDX21, DDX23, DDX39A, DDX39B, DDX3X, DDX41, DDX5, DDX6, DEFA3, DHCR7, DHX15, DHX16, DHX30, DHX36, DHX8, DHX9, DIDO1, DIMT1, DIS3L, DNAJA2, DOCK7, DPM1, DPY19L1, DRG1, DSG1, DSG2, DSP, DSTN, DUSP11, DYNLL1, DYRK1B, EBP, EEF1B2, EFHD2, EIF2AK2, EIF3B, EIF3E, EIF4A1, EIF4A3, EIF4G1, EIF5A2, EIF6, ELAVL1, ELOB, ELOC, ELOVL1, EMD, EPRS1, ERH, ERLIN2, ETHE1, EWSR1, EXOSC4, FABP5, FAF2, FAM120A, FAM162A, FARSA, FASN, FAXDC2, FIP1L1, FLNA, FLNB, FMR1, FXR1, FXR2, FYTTD1, G3BP1, G3BP2, GAPDH, GAPDHS, GID8, GLYR1, GNAI1, GNAI3, GNAL, GNB2, GNG12, GNG5B, GNL3, GOLGA3, GPATCH11, GSPT1, GTF3C3, GTF3C5, GTPBP4, H1-10, H1-2, H1-3, H1-4, H2AC19, H2BC10, H3-3B, H4C8, HACD3, HACL2, HADHB, HBB, HELZ, HLA-B, HNRNPA0, HNRNPA1, HNRNPA2B1, HNRNPA3, HNRNPAB, HNRNPC, HNRNPH1, HNRNPK, HNRNPL, HNRNPLL, HNRNPM, HNRNPR, HNRNPU, HNRNPUL2, HOMER1, HP1BP3, HSBP1, HSD17B4, HSP90AA1, HSP90B1, HSPA1A, HSPA5, HSPA8, HSPA9, HSPD1, HSPE1-MOB4, IGF2BP1, IGF2BP2, IGF2BP3, IK, ILF2, ILF3, IMMT, ING5, IRS4, ISY1, ITPR2, ITPR3, JAK1, JUP, KEAP1, KHDRBS1, KHDRBS3, KHSRP, KIF19, KIF2C, KIN, KPNA1, KPNA2, KPNA3, KPNA4, KPRP, KRR1, KRT1, KRT18, LARP1, LARP4, LARP4B, LBR, LENG8, LGALS7B, LMNA, LMNB1, LMNB2, LRPPRC, LRRC59, LSM12, LSM14A, LSM2, LSM4, LSM5, LSM6, LSM7, LSM8, LUC7L2, LYZ, MAD2L1, MAFF, MAGOH, MAGT1, MAIP1, MAP7D3, MAPK8IP1, MAPKAP1, MARCKSL1, MARK2, MARK3, MAT2A, MATR3, MCM7, MDN1, METTL3, METTL6, MFAP1, MKRN2, MOV10, MPLKIP, MRPL16, MRPL48, MRPS14, MRPS17, MRPS22, MRPS23, MRPS25, MRPS26, MRPS27, MRPS28, MRPS35, MRPS7, MRPS9, MSI1, MT-ATP6, MT-ATP8, MT-CO2, MTCH2, MYBBP1A, MYCBP, MYH10, MYH14, MYH9, MYL1, MYL12A, MYL6, MYO1B, MYO1C, MYO1D, NAF1, NAP1L4, NAT10, NCBP2, NCBP3, NCOA5, NDUFA10, NDUFA5, NDUFS1, NDUFS3, NGDN, NIFK, NKRF, NME4, NONO, NOP56, NPM1, NSUN2, NTPCR, NUDT16L1, NUFIP2, NUP155, NUP205, NUP42, NXF1, OR9A2, OSTC, OTUD4, OXA1L, P4HB, PABPC1, PABPC4, PABPN1, PALS1, PARP1, PAXBP1, PCBP1, PCNP, PFKFB3, PGAM5, PGRMC1, PHB1, PHB2, PHF6, PHGDH, PHRF1, PIP, PKM, PLEC, PLRG1, POLDIP3, POLR2A, POLR2D, POLR2E, POLR2G, POLR2H, POLR2I, POLR2J3, POLR2L, POP1, PPHLN1, PPIG, PPIH, PPIL1, PPIL2, PPP1CA, PPP1CC, PPP2R1A, PPWD1, PQBP1, PRAM1, PRC1, PRKDC, PRKRA, PRMT1, PRMT5, PRP4K, PRPF19, PRPF31, PRPF38A, PRPF38B, PRPF4, PRPF40A, PRPF6, PRPF8, PRPS2, PRRC2A, PRRC2C, PRSS3, PRSS56, PSMC3, PSPC1, PTBP1, PTCD3, PUF60, PURA, PURB, PYCR3, QKI, RAB10, RAB11A, RAB1A, RAB6B, RACK1, RAE1, RALY, RAMACL, RAN, RANBP10, RB1CC1, RBBP6, RBFOX2, RBM12B, RBM14, RBM15, RBM15B, RBM17, RBM22, RBM25, RBM28, RBM39, RBM4, RBM42, RBM8A, RBMS1, RBMX, RBMXL1, RCC2, RCL1, RCN2, RECQL5, REPS1, RIOK1, RNF2, RNH1, RNMT, RNPS1, RPL10, RPL10A, RPL11, RPL12, RPL13, RPL13A, RPL14, RPL15, RPL17, RPL18, RPL18A, RPL21, RPL22, RPL23A, RPL24, RPL26, RPL27, RPL27A, RPL28, RPL29, RPL3, RPL30, RPL32, RPL34, RPL35, RPL35A, RPL36A, RPL37A, RPL38, RPL5, RPL7, RPL7A, RPL8, RPL9, RPLP0, RPLP1, RPLP2, RPN1, RPRD1A, RPRD1B, RPRD2, RPS10, RPS11, RPS12, RPS13, RPS14, RPS15, RPS16, RPS18, RPS19, RPS2, RPS20, RPS21, RPS23, RPS24, RPS25, RPS27, RPS28, RPS29, RPS3A, RPS4X, RPS5, RPS6, RPS7, RPS8, RPS9, RRAS2, RRBP1, RRP1B, RSL1D1, RTCB, RUVBL1, RUVBL2, S100A7A, S100A8, SAFB2, SARNP, SART1, SCAF11, SCAF4, SCYL2, SDHA, SDHB, SEC11A, SEC61A1, SEC61B, SEC61G, SERPING1, SF1, SF3A2, SF3B1, SF3B2, SF3B3, SF3B5, SF3B6, SFN, SFSWAP, SFXN1, SFXN3, SIGMAR1, SIKE1, SLC1A5, SLC25A11, SLC25A18, SLC25A5, SLC25A6, SLC3A2, SLIRP, SLMAP, SLTM, SMC1A, SMNDC1, SMU1, SNRNP200, SNRNP40, SNRPA1, SNRPB2, SNRPC, SNRPD1, SNRPD2, SNRPD3, SNRPE, SNRPF, SNRPG, SNRPN, SNU13, SNW1, SON, SPATA7, SPEN, SPTBN1, SRCIN1, SRP14, SRP9, SRPRB, SRRT, SRSF1, SRSF10, SRSF2, SRSF3, SRSF7, SRSF9, SSB, SSBP1, SSR1, SSR3, SSR4, STAU1, STAU2, STOML2, STON2, STRBP, STRN, STRN3, STT3A, SUPT6H, SURF4, SYF2, TAF15, TARDBP, TASOR, TASOR2, TBL2, TCERG1, TCP1, TDRD3, TEKTL1, TEX11, TFIP11, THOC1, THOC2, THOC3, THOC6, THOC7, THRAP3, TIMM50, TMED10, TMED2, TMEM33, TOP1, TP53I3, TPM3, TRA2A, TRIM21, TRIM27, TRIR, TRPM8, TSLIG3A, TSLIG3B, TTK, TUBA1B, TUBB, TUBB4B, TUBB8, TUFM, TWF1, TXN, TXNL4A, U2AF1, U2AF2, U2SURP, ULK1, UPF1, UPF2, UQCRC2, USP7, UTP15, UTP4, VANGL1, VAPB, VDAC2, VDAC3, VIM, VIRMA, WDR26, WDR33, WDR36, WDR5, WDR6, WDR77, WTAP, XAB2, XPO1, XRCC5, YBEY, YBX1, YLPM1, YME1L1, YPEL5, YTHDC1, YTHDF2, YWHAB, YWHAQ, YWHAZ, YY1, ZC3H13, ZC3H14, ZC3H18, ZC3HAV1, ZCCHC10, ZCCHC3, ZFR, ZMAT2, ZNF326, ZNF346, ZNF439, ZNF768, ZNF827, ZW10

Column: 41418_2025_1492_MOESM2_ESM.xls-Table_S5-Mitophagy_Genes
Genes (29): ATG12, ATG5, CSNK2A1, CSNK2A2, CSNK2B, FUNDC1, MAP1LC3A, MAP1LC3B, MFN1, MFN2, MTERF3, PGAM5, PINK1, PRKN, RPS27A, SQSTM1, SRC, TOMM20, TOMM22, TOMM40, TOMM5, TOMM6, TOMM7, TOMM70, UBA52, UBB, UBC, ULK1, VDAC1
